Paper: PMC8786749
Source: Rummagene, which extracts columns of genes from supplementary tables. Genes are given as human symbols even where the study used another organism, and not in the table's order.

Column: 18_2022_Article_4146.nxml--Unnamed_0
Caption: was isolated using Trizol (Thermo Fisher Scientific, Waltham, USA) and measured using a Nanodrop ND-**1**  List of primersTBPPPTC7HIF-1αHIF-2αARNTGLUT1HK2PFKLLDHAPFKFB1PFKFB2PFKFB3PFKFB4miR-193a-3p
Genes (11): PPTC7, TBP, PFKFB1, ARNT, PFKL, SLC2A1, PFKFB4, PFKFB3, LDHA, PFKFB2, HK2
